Paper: PMC10953553
Source: Rummagene, which extracts columns of genes from supplementary tables. Genes are given as human symbols even where the study used another organism, and not in the table's order.

Column: ADVS-11-2305547-s001.pdf-4-Gene
Genes (5): ITGA1 ITGA2 ITGA5 ITGAV SNAI2

Column: ADVS-11-2305547-s001.pdf-5-Unnamed_0
Genes (5): CDH1 CDH2 GAPDH TWIST1 YAP1
